Paper: PMC13574158
Gene lists read by software from the paper's tables and supplementary files (Rummagene). Names were converted to human gene symbols, whatever the organism studied; row order is not kept.

Column: jci-136-190596-s270.xlsx-Fig_1G-Enriched_TF_binding_motif_in_NE-SCLC_cells_reference_to_non-NE-SCLC_cells
Genes (45): ESRRA, HIF1A, RFX1, MYC, PAX5, HMX1, GTF3A, IRF2, SPZ1, SOX9, ELK1, USF2, AR, PATZ1, IRF7, TEAD2, NRF1, PAX8, PAX6, GATA2, EGR1, RREB1, SP1, SRF, MZF1, BACH1, CREB1, YY1, REPIN1, PAX4, IRF1, GATA1, ARNT, AHR, MECOM, STAT1, FOXM1, E2F1, LEF1, NFE2L1, MAX, TCF3, STAT5B, SF1, EGR3

Column: jci-136-190596-s270.xlsx-Fig_S6G-Unnamed_0; jci-136-190596-s270.xlsx-Fig_S6H-Unnamed_0
Genes (7): CHGA, ASCL1, NCAM1, SYP, SYN1, INSM1, CA9

Column: jci-136-190596-s270.xlsx-Fig_S6J-Unnamed_0
Genes (5): FLT4, HES6, SYP, DLL3, HES1
